Gene lists read by software from the paper's tables and supplementary files (Rummagene). Names were converted to human gene symbols, whatever the organism studied; row order is not kept.

Genes (5): CDK4, EZH2, GAPDH, RBM39, ZMYND8
Column: 13578_2025_1380_MOESM10_ESM.xlsx-Table_S3-Protein

Genes (2462): AAAS, AACS, AAMP, AASS, ABCA2, ABCA7, ABCB1, ABCB6, ABCB8, ABCC10, ABCC3, ABCC5, ABCD4, ABCF3, ABCG1, ABHD11, ABHD14A-ACY1, ABHD14B, ABHD16A, ABHD17A, ABHD4, ABL2, ABTB1, ACAA1, ACAD11, ACAD8, ACAD9, ACADVL, ACBD4, ACCS, ACD, ACE, ACP2, ACP6, ACTB, ACTG1, ACTMAP, ACTR10, ACTR1B, ACTR3, ACVR2B, ACY1, ADA, ADA2, ADAM10, ADAM17, ADAM8, ADAMTS1, ADAMTS10, ADAR, ADARB1, ADCK5, ADCY6, ADD1, ADGRE2, ADGRE5, ADGRG5, ADM, AEBP1, AFTPH, AGER, AHCY, AIF1, AIM2, AKAP8L, AKNA, AKR1B1, AKR1C1, AKR1C2, AKT1, AKT2, ALAD, ALAS2, ALDH16A1, ALDH1L1, ALDH3A2, ALDOA, ALG10, ALKBH2, ALKBH6, ALPK1, ALS2CL, AMBRA1, AMD1, AMDHD2, AMHR2, AMT, AMZ2, ANAPC4, ANAPC5, ANK1, ANKHD1-EIF4EBP3, ANKLE1, ANKMY1, ANKRD11, ANKRD13B, ANKRD13D, ANKRD28, ANKRD36B, ANKRD52, ANKRD54, ANKS3, ANKZF1, ANO7, ANXA4, ANXA5, AP1G1, AP1G2, AP1M2, AP2A1, AP3D1, AP4M1, AP5Z1, APAF1, APBA3, APBB3, APC2, APEH, APEX1, APOBR, APOL3, AQP10, AQP3, AQR, ARAP1, ARAP3, ARF1, ARF5, ARFGAP1, ARFGEF1, ARFRP1, ARGLU1, ARHGAP21, ARHGAP23, ARHGAP27, ARHGAP30, ARHGAP32, ARHGAP33, ARHGAP35, ARHGAP4, ARHGAP45, ARHGAP9, ARHGDIA, ARHGEF1, ARHGEF18, ARHGEF39, ARHGEF40, ARHGEF9, ARID1A, ARID5A, ARL16, ARL2, ARL6IP4, ARL8A, ARMC10, ARMC5, ARMCX4, ARMH1, ARPC3, ARRDC1, ARRDC2, ARSA, ASAH1, ASCC2, ASGR1, ASIC3, ASL, ASPSCR1, ASTN2, ASXL1, ATAD3B, ATAT1, ATF3, ATF4, ATG13, ATG16L1, ATG16L2, ATG4B, ATG4D, ATG9A, ATOSB, ATP11A, ATP13A1, ATP13A2, ATP1A3, ATP2A3, ATP5F1D, ATP5MC1, ATP6AP2, ATP6V0B, ATP6V0D1, ATP6V1B2, ATP7B, ATPAF2, ATRIP, ATRX, ATXN2L, ATXN7L2, AUP1, AVIL, AXIN1, B2M, B4GALNT1, B4GALNT4, B4GALT3, B9D1, BAIAP2L2, BAIAP3, BAP1, BAX, BAZ2A, BBS1, BBS2, BCAM, BCKDHA, BCKDK, BCL2L11, BCL3, BCLAF1, BCO2, BCS1L, BDH2, BECN1, BHLHE40, BICD2, BIN2, BIRC2, BIRC5, BLTP2, BLVRB, BMAL1, BMI1, BPHL, BRAF, BRAT1, BRD2, BRD9, BRF1, BRIX1, BRMS1, BRPF1, BSDC1, BTBD19, BTBD3, BTF3, BTN3A1, BTN3A2, BTN3A3, BTNL9, BUD23, C14orf93, C1D, C1QTNF12, C1QTNF6, C1R, C1orf159, C1orf174, C1orf35, C21orf58, C2CD2L, C4B, C6orf136, C8G, C8orf33, C8orf58, C9orf72, CACNA2D3, CACNA2D4, CACNB3, CACNB4, CAD, CALB1, CALCOCO1, CALM3, CAMKK1, CAMKV, CANT1, CAPG, CAPN1, CAPN10, CAPN11, CAPN12, CAPN2, CAPRIN2, CARD19, CARD8, CARD9, CARM1, CARMIL2, CARS1, CARS2, CASC3, CASKIN2, CASP1, CASP2, CASP4, CATSPER2, CBARP, CBLB, CC2D1A, CC2D1B, CCAR2, CCDC125, CCDC136, CCDC14, CCDC150, CCDC157, CCDC159, CCDC17, CCDC180, CCDC183, CCDC24, CCDC28B, CCDC57, CCDC78, CCDC82, CCDC88A, CCDC88B, CCDC88C, CCDC90B, CCER2, CCHCR1, CCNB2, CCNDBP1, CCNJL, CCNK, CCNL2, CCPG1, CCS, CCT6B, CCT8, CD151, CD164, CD19, CD247, CD274, CD300A, CD36, CD37, CD46, CD55, CD72, CD74, CD79A, CD82, CD9, CDC16, CDC23, CDC37, CDC40, CDC42SE1, CDC45, CDCA2, CDCA3, CDCA5, CDCA7, CDIN1, CDIPT, CDK10, CDK11A, CDK16, CDK18, CDK2, CDK20, CDK4, CDK5RAP3, CEACAM19, CELF2, CELSR2, CELSR3, CENATAC, CENPT, CENPV, CENPX, CEP128, CEP131, CEP164, CEP170, CEP192, CEP350, CEP83, CEP95, CERS2, CERS4, CERT1, CETN2, CFAP119, CFAP20, CFAP298, CFAP410, CFAP70, CFH, CFP, CHCHD5, CHCHD7, CHD2, CHD4, CHD6, CHD8, CHD9, CHID1, CHKB, CHMP2A, CHORDC1, CHRD, CHRNB1, CHTF18, CHTOP, CIAO1, CIITA, CIRBP, CIZ1, CKAP2L, CKB, CLCN2, CLCN3, CLCN4, CLCN7, CLEC16A, CLEC2D, CLK1, CLK2, CLK3, CLK4, CLMN, CLN3, CLPP, CLPTM1L, CLTCL1, CLU, CLUH, CMYA5, CNBP, CNDP2, CNKSR1, CNKSR2, CNNM3, CNOT3, CNPPD1, CNST, CNTROB, COASY, COCH, COG2, COG4, COL20A1, COL25A1, COL6A3, COL7A1, COL9A2, COL9A3, COMMD3, COMMD4, COMMD7, COMTD1, COP1, COPA, COPG1, COPS3, COPS5, COPS6, COQ10A, COQ6, COQ8A, COQ8B, CORO1A, COX4I1, COX7C, CPLANE1, CPNE1, CPNE2, CPNE3, CPSF1, CPSF7, CPT1B, CRACR2B, CRBN, CREB3, CREB3L4, CREBRF, CREBZF, CRELD1, CRIP1, CRIP2, CROCC, CRTC2, CSAG1, CSF3R, CSK, CSNK1D, CSNK1G2, CSNK2A1, CSRP1, CSTPP1, CTC1, CTCF, CTDNEP1, CTNNB1, CTPS1, CTSA, CTSF, CTSW, CTU2, CUEDC1, CUL3, CUL9, CUTA, CWC15, CWC25, CXCL3, CXXC1, CYB5A, CYB5D1, CYB5R1, CYB5R5, CYBA, CYP1A1, CYP27B1, CYP4V2, CYP51A1, CYTH2, CYTH4, DALRD3, DAP3, DAPK1, DARS2, DAXX, DAZAP2, DBF4B, DBN1, DBNL, DCAF11, DCAF13, DCAF15, DCAF7, DCT, DCTN1, DCTN2, DCUN1D4, DCXR, DDAH2, DDB2, DDIT3, DDX11, DDX17, DDX18, DDX19A, DDX23, DDX24, DDX27, DDX39A, DDX39B, DDX3X, DDX3Y, DDX41, DDX46, DDX47, DDX5, DDX51, DDX52, DDX55, DDX56, DECR2, DEDD, DEF8, DENND1C, DENND4B, DENND4C, DENND5A, DENND6B, DERL2, DERL3, DET1, DFFB, DGAT1, DGCR2, DGCR8, DGKA, DGKZ, DHPS, DHRS1, DHRS13, DHRS2, DHRS4L2, DHX37, DHX38, DHX57, DHX8, DHX9, DIABLO, DKC1, DLG1, DLG4, DLG5, DMAC2, DMTN, DNAH1, DNAJA3, DNAJB12, DNAJB2, DNAJC11, DNAJC2, DNAJC4, DNASE1, DNASE1L2, DNHD1, DNM1, DNMT1, DOCK2, DOCK8, DOCK9, DPAGT1, DPF1, DPF2, DPH1, DPH7, DPM2, DPP3, DPP7, DPP9, DPY19L3, DRAP1, DRC4, DRG2, DSN1, DUS1L, DUS3L, DUSP28, DUT, DVL1, DVL2, DVL3, DXO, DYNC1H1, DYNC1I2, DYNC1LI1, DYNC2H1, DYNLL1, DYRK1B, DZIP3, E2F4, E4F1, ECH1, ECHDC2, ECI2, ECM1, ECSIT, EDC4, EDRF1, EED, EEF1A1, EEF1D, EEF2KMT, EEIG1, EFCAB12, EFCAB7, EFEMP2, EFHC1, EFNA1, EFTUD2, EGFL8, EGLN2, EHMT1, EHMT2, EIF1, EIF2A, EIF2B4, EIF2B5, EIF3B, EIF3D, EIF3G, EIF3M, EIF4A1, EIF4A2, EIF4A3, EIF4G1, EIF4G2, EIF5, EIF5A, EIF6, ELAC2, ELF4, ELMO2, ELMOD3, ELOB, ELOVL1, ELP5, EMD, EME1, EME2, EMG1, EML2, EML3, EML6, ENDOV, ENO2, ENOSF1, EOGT, EPB41L2, EPC1, EPHB6, EPM2A, EPN2, EPOR, EPS8L1, EPSTI1, ERCC2, ERCC3, ERLIN2, ESPL1, ESYT1, ESYT3, ETHE1, ETV4, EWSR1, EXOC3, EXOC3L1, EXOC3L4, EXOC7, EXOSC10, EXOSC2, EXOSC8, EXOSC9, EZH2, F11R, F12, FAAH, FADS3, FAF2, FAH, FAHD2A, FAHD2B, FAM133B, FAM135A, FAM219B, FAM234B, FAM3A, FAM50A, FANCI, FARSA, FASTK, FASTKD4, FBF1, FBL, FBRSL1, FBXL6, FBXO7, FBXO8, FBXO9, FBXW5, FBXW7, FCGR2B, FCGRT, FCHSD1, FCSK, FDX2, FDXR, FES, FGD3, FGFR1, FHIP2B, FIBP, FKBP1A, FKBP2, FKRP, FLAD1, FLII, FLNA, FLNB, FLOT1, FLT4, FMNL1, FNBP1L, FNDC4, FOXP3, FSAF1, FSTL3, FTH1, FTSJ1, FTSJ3, FURIN, FUS, FUT1, FXR1, FXYD1, FXYD3, FXYD5, FYCO1, FZD6, FZR1, G6PC3, GABARAPL1, GABRG2, GADD45B, GAK, GALE, GALT, GAPDH, GATD3, GBA1, GBA2, GBGT1, GBP1, GBP3, GCA, GCDH, GDI2, GDPD3, GET1, GET4, GFUS, GGA2, GGA3, GGH, GGNBP2, GGT1, GIGYF1, GIT1, GLG1, GLT8D1, GLYCTK, GLYR1, GMFG, GMIP, GMPPA, GMPPB, GMPR2, GNAS, GNB2, GNB3, GNG5, GNL3, GNLY, GNPTG, GOLGA2, GOLGA8A, GOLGA8B, GON4L, GORASP1, GOSR2, GPAA1, GPAT4, GPATCH2L, GPATCH4, GPC1, GPD2, GPS1, GPS2, GPT, GRHL1, GRIN2C, GRINA, GRK2, GRN, GRSF1, GSAP, GSDMB, GSDMD, GSS, GSTK1, GSTM4, GSTP1, GSTZ1, GTF2F1, GTF2H2, GTF2H2C, GTF2H4, GTF3C1, GTF3C2, GTPBP2, GTPBP3, GTPBP4, GUCY1A1, GUK1, H2AZ1, H3-3B, HACL2, HADH, HADHA, HAGHL, HARS1, HARS2, HAT1, HAUS3, HAUS5, HAUS7, HAX1, HCFC1R1, HCN3, HDAC1, HDAC10, HDAC2, HDAC3, HDAC6, HDAC7, HDAC8, HDGF, HDLBP, HECTD3, HELLS, HELZ2, HEMK1, HEMK2, HERC5, HERPUD2, HEXA, HEXD, HGS, HIP1R, HIRIP3, HK1, HLA-A, HLA-B, HLA-DMA, HLA-DOB, HLA-F, HMBS, HMG20B, HMGA1, HMGN1, HMGN2, HMGXB3, HNRNPA1, HNRNPC, HNRNPD, HNRNPH1, HNRNPH3, HNRNPL, HNRNPLL, HNRNPM, HNRNPU, HOOK2, HPS4, HRAS, HSD11B1L, HSD17B4, HSDL1, HSF1, HSF4, HSH2D, HSP90B1, HSPA8, HSPA9, HSPE1, HSPG2, HSPH1, HTRA2, HTT, HYOU1, IBTK, ICAM2, ICAM3, ID1, IDH3A, IDH3B, IDH3G, IDI1, IFFO1, IFI16, IFI30, IFI44, IFRD2, IFT122, IFT140, IFT172, IFT22, IFT27, IFT43, IFT80, IFT88, IGF2R, IGSF9, IK, IKBKB, IL11RA, IL17RC, IL1B, IL2RG, IL32, ILF2, ILF3, ILK, ILKAP, IMP4, IMPDH1, IMPDH2, ING4, INO80E, INPP5J, INPPL1, INTS11, INTS15, INTS3, INTS6, INTS6L, INTS8, INVS, IPO4, IQCC, IQCE, IQCK, IQGAP3, IRAG2, IRAK1, IRF3, IRF5, IRF7, IRF9, ISCU, ISYNA1, ITFG2, ITGA10, ITGA2B, ITGA5, ITGA7, ITGAX, ITGB1BP1, ITGB4, ITIH4, ITK, ITPRID2, ITSN1, ITSN2, IZUMO4, JAG1, JMJD7-PLA2G4B, JMJD8, JTB, JUP, KANK1, KANSL2, KAT6B, KAT8, KATNB1, KAZN, KCNAB3, KCNH2, KCNK7, KCNN4, KCP, KDM2B, KDM3A, KDM3B, KDM5B, KDM5C, KDM5D, KDM8, KIF20A, KIF22, KIFC2, KIZ, KLC2, KLF8, KLHDC2, KLHDC4, KLHL21, KLHL35, KLK1, KLRK1, KMT2D, KMT2E, KMT5C, KPNA5, KRABD2, KRI1, KRIT1, KRT18, KRT73, KRTCAP2, KTN1, L3MBTL1, L3MBTL2, LAIR1, LAMB2, LAMP1, LARP1B, LARP4B, LAT, LCN2, LCOR, LCORL, LDAF1, LDAH, LDLRAP1, LEMD2, LEMD3, LFNG, LGALS1, LGALS4, LGALS9, LGI4, LIAS, LIG3, LIMD2, LIME1, LIN37, LLGL1, LLGL2, LMF2, LMLN, LMNA, LMO2, LOC102724594, LONP1, LPCAT3, LPCAT4, LRCH4, LRP1, LRRC41, LRRC46, LRRC57, LRTOMT, LSS, LST1, LTA4H, LTBR, LTC4S, LTK, LUC7L, LY6G6D, LYPD3, LYPLA2, LZTFL1, LZTR1, MACF1, MAD2L2, MAEA, MAF1, MAGED1, MAGED2, MAGIX, MAGOHB, MAMDC4, MAN2A2, MAN2B1, MAN2C1, MANBA, MANSC1, MAP2K2, MAP2K7, MAP3K1, MAP3K11, MAP3K12, MAP3K14, MAP3K6, MAP3K7, MAP4K1, MAP4K2, MAP7D1, MAPK12, MAPK7, MAPK8IP3, MAPKBP1, MARF1, MAST2, MAT2A, MAT2B, MATR3, MAU2, MBD1, MBD6, MBNL2, MBP, MCAM, MCF2L2, MCM10, MCM3AP, MCM7, MCM9, MCMDC2, MCOLN1, MCRIP2, MCRS1, MDK, MECR, MED12, MED13L, MED15, MED16, MED17, MED22, MED23, MED25, MED8, MEN1, METTL17, METTL22, METTL23, METTL25B, METTL2B, METTL3, METTL4, MFAP2, MFF, MFN1, MFSD12, MFSD2A, MFSD2B, MFSD8, MGAT4B, MIB2, MICAL1, MICAL2, MICALL2, MICU2, MIF4GD, MIIP, MINK1, MITD1, MKNK2, MKRN1, MLF2, MLKL, MLST8, MLX, MLXIP, MMAB, MMS19, MMS22L, MNMIP1, MOB2, MOCS2, MOGS, MORF4L1, MOSPD3, MOV10, MPDU1, MPDZ, MPHOSPH8, MPIG6B, MPPE1, MPV17, MPZ, MRNIP, MROH1, MROH6, MRPL2, MRPL20, MRPL23, MRPL28, MRPL4, MRPL49, MRPL52, MRPL55, MRPS18A, MRPS22, MRPS7, MRRF, MS4A6A, MSL1, MSL3, MSRB1, MST1, MSTO1, MTA1, MTA2, MTCH1, MTF2, MTG1, MTHFR, MTMR1, MTMR11, MTO1, MTX1, MUS81, MUTYH, MVD, MX1, MXD3, MXRA8, MYB, MYBBP1A, MYD88, MYL6, MYL6B, MYO15B, MYO18A, MYO1F, MYO1G, MYO9B, MYOT, MZF1, NAA10, NAA25, NAA40, NAALAD2, NABP2, NACA, NADSYN1, NAGA, NAGK, NAGPA, NAPA, NAPEPLD, NAPRT, NAPSA, NARF, NARS1, NAT9, NBEAL2, NBPF12, NBPF14, NBPF26, NBPF9, NCAPD2, NCAPG2, NCAPH2, NCF1, NCF4, NCK1, NCKAP5L, NCKIPSD, NCLN, NCOR2, NCR3, NDEL1, NDRG2, NDRG4, NDUFA10, NDUFAF7, NDUFB10, NDUFS2, NDUFS3, NDUFS7, NDUFV1, NECAB3, NECAP1, NECAP2, NEDD1, NEK8, NEK9, NELFCD, NELFE, NEMF, NEURL4, NF1, NF2, NFATC4, NFE2L1, NFKBIA, NFKBID, NFKBIZ, NGDN, NGLY1, NICN1, NID2, NIP7, NISCH, NIT1, NIT2, NKAPD1, NKG7, NKIRAS2, NKTR, NLK, NLRC5, NLRP2, NME3, NME4, NMRAL1, NMRK1, NOC3L, NOL11, NOL3, NOL6, NOL8, NONO, NOP16, NOP2, NOP53, NOP56, NOSIP, NOTUM, NPC1, NPEPL1, NPEPPS, NPHP3, NPHP4, NPIPA1, NPIPB4, NPR2, NPRL2, NPY1R, NR1H2, NR1H3, NR2C1, NR2C2, NR2C2AP, NR3C1, NR4A2, NRBP2, NSD1, NSMAF, NSMCE1, NSMF, NSUN5, NT5C, NT5C3B, NT5DC2, NTRK1, NUBP2, NUCB1, NUCLEOLIN, NUDT16, NUDT17, NUDT22, NUDT5, NUDT8, NUMA1, NUP160, NUP35, NUP54, NUP62, NUP85, NUP88, NXF1, NXF3, OAZ1, OBSL1, OCEL1, OGFOD2, OGG1, OGT, OPLAH, ORAI1, ORC2, ORMDL1, OS9, OSBPL2, OSBPL7, OSGEP, OSGEPL1, OST4, OTOF, OTUB1, OTUD5, OVGP1, OXA1L, OXSM, P2RX1, P2RX4, P2RX6, P2RX7, P3H1, P3H3, PA2G4, PABIR3, PABPC1, PABPC4, PACS2, PADI2, PAF1, PAN2, PAPOLG, PAQR6, PARP1, PARP9, PAX6, PAXX, PBXIP1, PCBP2, PCBP4, PCCB, PCIF1, PCK2, PCSK4, PCSK7, PCYT1A, PCYT1B, PCYT2, PDCD2L, PDCD6, PDE1B, PDE4A, PDE4DIP, PDGFC, PDHB, PDIA2, PDPR, PDXDC1, PDZD11, PEAR1, PELP1, PER1, PER3, PEX1, PFAS, PFDN5, PFKL, PFKM, PGAP1, PGAP2, PGAP3, PGGHG, PHAF1, PHB2, PHC1, PHF1, PHF12, PHF19, PHF20L1, PHF7, PHGDH, PHIP, PHKG2, PHLDB1, PHPT1, PI4KA, PIAS3, PICK1, PIDD1, PIEZO1, PIGA, PIGH, PIGO, PIGQ, PIGS, PIGT, PIGV, PIH1D1, PIK3C2B, PIK3R5, PILRB, PIN1, PINK1, PIP4P1, PIP5KL1, PISD, PITPNM1, PITRM1, PKD1, PKD2, PKN1, PLA2G4B, PLAGL1, PLCB2, PLCD1, PLD2, PLD3, PLEKHA1, PLEKHG3, PLEKHG4, PLEKHH2, PLEKHJ1, PLEKHM2, PLK2, PLK3, PLOD3, PLPBP, PLPP5, PLSCR1, PLSCR3, PLXNB1, PLXNB2, PLXNB3, PMFBP1, PML, PMM1, PMM2, PMPCA, PNCK, PNISR, PNKP, PNP, PNPLA2, PNPLA6, PNPLA7, PNPO, PNPT1, PODXL, POFUT2, POGLUT2, POGZ, POLD1, POLE3, POLG, POLK, POLL, POLM, POLR1C, POLR2G, POLR2I, POLR2J3, POLR3C, POLR3GL, POLRMT, POMGNT1, POMT1, POMT2, POMZP3, POP5, POR, PORCN, POT1, PPFIA3, PPIA, PPIE, PPIL2, PPM1F, PPM1M, PPME1, PPOX, PPP1CA, PPP1R12A, PPP1R12C, PPP1R16A, PPP1R35, PPP1R7, PPP1R8, PPP2CB, PPP2R1B, PPP2R2A, PPP2R2D, PPP4C, PPP5C, PPT1, PQBP1, PRAME, PRC1, PRDM5, PREB, PREX1, PRG2, PRICKLE3, PRICKLE4, PRIM1, PRKAG1, PRKCSH, PRMT2, PRMT5, PROSER3, PRP4K, PRPF31, PRPF38B, PRPF39, PRPF40B, PRR11, PRR14, PRR5, PRRC2A, PRRG2, PRRT3, PRX, PSD4, PSMA1, PSMA4, PSMB10, PSMB4, PSMB8, PSMB9, PSMC1, PSMC3IP, PSMC4, PSMC5, PSMD10, PSMD11, PSMD12, PSMD13, PSMD2, PSMD4, PSMD8, PSME1, PSME2, PSRC1, PTBP1, PTCD3, PTCH1, PTGES2, PTGR2, PTGS2, PTK7, PTMA, PTP4A3, PTPN18, PTPN6, PTPRF, PTTG1, PUS10, PUS7L, PWP2, PYCR1, PYCR2, QKI, QRICH1, QSER1, QTRT1, R3HCC1, RAB11FIP1, RAB15, RAB24, RAB26, RAB34, RAB37, RAB3IP, RAB43, RAB4B, RABGGTA, RABGGTB, RABL6, RACK1, RAD23A, RAD51D, RAD52, RAD54L2, RAD9A, RALGAPA1, RALGDS, RAN, RANBP1, RANBP3, RANGRF, RAPGEF3, RASAL3, RASGRP2, RASGRP4, RASL10A, RASSF7, RAVER1, RBBP7, RBCK1, RBM25, RBM3, RBM33, RBM39, RBM41, RBM45, RBM5, RBM6, RBM8A, RBMX, RC3H2, RCCD1, RCHY1, REC8, RECQL, RELA, RELB, RELL2, RELT, RENBP, REPS1, REST, RETREG2, REV1, REX1BD, REXO2, RFC5, RFNG, RGL2, RGP1, RGS1, RGS12, RGS2, RHBDF2, RHOC, RHOT2, RHPN1, RIN3, RINL, RIOK1, RIOK3, RIPOR1, RLIG1, RMC1, RMND5B, RMP64, RNASEH2A, RNASEH2B, RNASEH2C, RNASEK, RND1, RNF123, RNF126, RNF167, RNF181, RNF185, RNF207, RNF213, RNF214, RNF215, RNF220, RNF40, RNF44, RNH1, RNPEPL1, ROBO3, ROMO1, RPAIN, RPAP1, RPGR, RPL10, RPL10A, RPL11, RPL12, RPL13, RPL13A, RPL14, RPL15, RPL17, RPL18, RPL18A, RPL19, RPL23, RPL27, RPL28, RPL3, RPL30, RPL31, RPL37A, RPL38, RPL4, RPL7A, RPL8, RPL9, RPLP0, RPLP1, RPP21, RPP30, RPRD1A, RPS10, RPS11, RPS15, RPS15A, RPS16, RPS17, RPS18, RPS2, RPS20, RPS21, RPS24, RPS26, RPS27, RPS27A, RPS27L, RPS28, RPS3, RPS4X, RPS6KB1, RPS6KB2, RPS6KL1, RPS7, RPS9, RPSA, RRAS, RREB1, RRM2, RRP12, RRP8, RSKR, RSRC2, RSRP1, RTF2, RTTN, RUSC1, RUSF1, RUVBL2, RWDD2B, S100A13, SAFB, SAMD8, SAMD9L, SAMHD1, SAMSN1, SAP30BP, SART1, SASS6, SAT2, SBF1, SBNO2, SCAMP2, SCARB1, SCARB2, SCARF1, SCART1, SCHIP1, SCLY, SCN1A, SCNN1D, SCRIB, SCYL1, SDC3, SEC13, SEC14L1, SEC14L2, SEC23A, SEC24C, SEC31B, SELENBP1, SELENOM, SELENOS, SEMA3B, SEMA4B, SERAC1, SETD4, SETD5, SETD6, SETDB1, SETMAR, SF1, SF3A2, SF3B1, SFI1, SFT2D1, SGK1, SGSM2, SGSM3, SH2D3A, SH3BP2, SH3TC1, SH3TC2, SHFL, SHISA5, SHKBP1, SHMT2, SHPRH, SIDT2, SIGLEC10, SIGMAR1, SIPA1, SIPA1L1, SIRT2, SIRT6, SIRT7, SKIC2, SKIC3, SKIL, SLAIN2, SLC10A3, SLC12A4, SLC12A5, SLC12A6, SLC16A3, SLC17A9, SLC18A2, SLC20A1, SLC22A17, SLC25A1, SLC25A11, SLC25A3, SLC25A37, SLC25A39, SLC25A45, SLC26A6, SLC27A1, SLC29A1, SLC2A11, SLC2A3, SLC2A4RG, SLC2A6, SLC33A1, SLC33A2, SLC35A5, SLC35B1, SLC35H1, SLC37A4, SLC38A7, SLC38A9, SLC39A10, SLC39A9, SLC3A2, SLC41A3, SLC44A1, SLC44A2, SLC4A11, SLC4A2, SLC50A1, SLC52A2, SLC52A3, SLC5A6, SLC6A19, SLC6A9, SLC75A1, SLC7A6, SLC9A5, SLC9A6, SLFN13, SLX4, SMARCB1, SMARCC2, SMARCD3, SMARCE1, SMC4, SMOX, SMPD4, SMTN, SMYD2, SNAP23, SNRNP25, SNRNP48, SNRPA1, SNRPE, SNX15, SNX16, SNX17, SNX22, SNX27, SOCS2, SOD2, SORBS3, SP140L, SPACA6, SPAG4, SPAG5, SPAG8, SPATA20, SPATA7, SPEF1, SPEF2, SPEG, SPG7, SPHK1, SPIN3, SPINT2, SPNS2, SPRYD3, SPSB3, SPTAN1, SRA1, SREBF1, SREK1, SRP14, SRRM1, SRRM2, SRSF1, SRSF4, SRSF5, SRSF7, SSB, SSBP4, SSH3, SSR2, SSR4, SSRP1, SSX2IP, ST3GAL1, ST3GAL5, ST7L, STAB1, STAG3, STAR, STARD10, STARD3, STARD3NL, STARD5, STARD9, STAT2, STAT5B, STAT6, STIL, STING1, STK11, STK16, STK40, STMN1, STOML2, STRADA, STRIP1, STRN4, STUB1, STX10, STX16, STX18, STX4, STXBP2, SUGP2, SULT1A2, SULT1A3, SUN1, SUN2, SUOX, SUPT6H, SUPT7L, SYCP3, SYMPK, SYNE1, SYNE2, SYNE3, SYNE4, SYTL1, SYTL3, SYVN1, SZT2, TAB3, TACO1, TAF15, TAF1C, TAF1D, TAF6, TAF9B, TAMM41, TANC1, TAP1, TAPBPL, TARDBP, TASOR2, TATDN1, TBC1D10A, TBC1D10C, TBC1D20, TBC1D25, TBCA, TBCE, TBK1, TBL3, TBP, TCAIM, TCEA2, TCF25, TCF3, TCF4, TCIRG1, TCOF1, TDG, TECR, TECTA, TEDC2, TEP1, TEPSIN, TERF2, TFAP2A, TFAP4, TFEC, TFPI, TFR2, TGFB1I1, TGOLN2, THADA, THAP7, THBS1, THOC1, THOC5, THOC6, THOP1, THRAP3, TIAL1, TIE1, TIMCC, TIMELESS, TIMM17B, TIMM21, TINF2, TJAP1, TJP2, TKFC, TLCD3A, TLN2, TM7SF2, TMC6, TMC8, TMED9, TMEM106A, TMEM107, TMEM116, TMEM120A, TMEM129, TMEM132A, TMEM138, TMEM141, TMEM147, TMEM150A, TMEM161A, TMEM169, TMEM175, TMEM184A, TMEM185A, TMEM191B, TMEM191C, TMEM208, TMEM218, TMEM222, TMEM234, TMEM25, TMEM259, TMEM33, TMEM41B, TMEM52, TMEM79, TMEM80, TMEM91, TMEM94, TMEM98, TMTC4, TMUB2, TMX2, TNFAIP2, TNFRSF10B, TNFRSF14, TNFRSF25, TNFRSF4, TNRC6A, TNS1, TNS2, TNS3, TONSL, TOP3B, TOPBP1, TOX4, TP53, TPCN1, TPM1, TPM2, TPM3, TPP1, TPR, TPRN, TPT1, TRA2A, TRABD, TRAF3IP3, TRAF4, TRAF5, TRAPPC11, TRAPPC13, TRAPPC2L, TRAPPC4, TRAPPC6B, TRERF1, TREX1, TRIM10, TRIM14, TRIM16, TRIM22, TRIM27, TRIM28, TRIM33, TRIM41, TRIM45, TRIM6, TRIM66, TRIP10, TRIP6, TRMT1, TRMT112, TRMT13, TRMT2B, TRMT6, TRMU, TRNAU1AP, TRO, TROAP, TRPM4, TRPM7, TRPT1, TRPV1, TSC1, TSC2, TSEN2, TSEN34, TSEN54, TSLIG2, TSLIG3C, TSNAXIP1, TSPAN17, TSPAN31, TSPAN32, TSPAN4, TSPYL2, TTC12, TTC14, TTC19, TTC23, TTC3, TTC31, TTC5, TTC8, TTLL3, TUBA1A, TUBA1B, TUBA4A, TUBB6, TUBB8, TUBGCP4, TUBGCP6, TXNDC12, TXNIP, TXNRD2, TYMP, TYROBP, U2AF1, U2AF1L4, UAP1L1, UBA5, UBA52, UBE2D3, UBE2Q1, UBE2T, UBE2V1, UBE3A, UBL5, UBQLN1, UBR1, UBXN1, UBXN11, UBXN4, UBXN6, UCK1, UCKL1, UFD1, UGP2, UHMK1, ULK3, UNC119, UNC13D, UNC45A, UNC50, UNC93B1, UPF1, UQCRC1, UQCRQ, URM1, UROD, USB1, USE1, USF2, USHBP1, USP11, USP14, USP15, USP16, USP2, USP20, USP21, USP34, USP39, USP42, USP5, VAMP1, VARS1, VARS2, VASH2, VCP, VDAC2, VILL, VIM, VIRMA, VMA12, VNN2, VPS11, VPS13B, VPS13D, VPS16, VPS26C, VPS28, VPS33B, VPS37A, VPS51, VPS52, VWA7, VWCE, WAC, WBP1, WDFY4, WDR11, WDR12, WDR19, WDR24, WDR45, WDR46, WDR55, WDR6, WDR62, WDR70, WDR73, WDR74, WDR81, WDR83, WDR90, WDR97, WDTC1, WHR1, WRAP53, WRAP73, WWP2, XAB2, XBP1, XPNPEP1, XPO1, XPOT, XRCC1, YARS1, YBX2, YBX3, YDJC, YIF1A, YIF1B, YIPF3, YJU2B, YPEL4, YWHAB, ZBED11, ZBTB10, ZBTB17, ZBTB21, ZBTB35, ZC3H11A, ZC3H14, ZC3H18, ZCCHC8, ZDHHC13, ZDHHC23, ZDHHC4, ZDHHC5, ZFAND1, ZFAND2B, ZFC3H1, ZFP69B, ZFPL1, ZFYVE19, ZFYVE26, ZG16B, ZGPAT, ZKSCAN1, ZMIZ2, ZMYM2, ZMYM3, ZMYM5, ZNF10, ZNF12, ZNF154, ZNF160, ZNF181, ZNF213, ZNF226, ZNF232, ZNF248, ZNF264, ZNF266, ZNF275, ZNF276, ZNF3, ZNF311, ZNF317, ZNF333, ZNF34, ZNF383, ZNF385A, ZNF419, ZNF438, ZNF446, ZNF506, ZNF517, ZNF518B, ZNF577, ZNF593, ZNF598, ZNF649, ZNF653, ZNF655, ZNF692, ZNF7, ZNF711, ZNF76, ZNF789, ZNG1A, ZNG1F, ZSCAN2, ZSCAN21, ZSCAN25, ZSWIM7, ZSWIM8, ZWINT, ZYX
Column: 13578_2025_1380_MOESM10_ESM.xlsx-RI-geneSymbol

Genes (1246): AAAS, AAMDC, AARS2, AARSD1, ABCB7, ABCC1, ABCC4, ABCE1, ABCF3, ABHD12, ABHD16A, ABHD5, ACACA, ACAD8, ACAD9, ACADM, ACAP1, ACIN1, ACLY, ACOT8, ACOX1, ACP2, ACSL1, ACSL3, ACSL5, ACSM3, ADAM10, ADCY6, ADCY7, ADD1, ADD3, ADPGK, ADSL, AFG1L, AGAP2, AGAP3, AGPAT5, AGPS, AHCYL1, AIRIM, AK2, AKAP1, AKAP8, AKAP8L, AKNA, AKR1C1, AKR1E2, AKR7A2, ALAD, ALDH16A1, ALDH18A1, ALG11, ALG2, ALKBH2, ALKBH3, AMD1, ANAPC1, ANAPC10, ANAPC4, ANAPC5, ANAPC7, ANK1, ANKHD1, ANKRD10, ANKRD13A, ANKRD52, ANKZF1, ANP32B, ANP32E, ANPEP, AP1G1, AP1G2, AP3S1, AP3S2, AP4M1, APBA2, APEH, APEX2, API5, AQR, ARFGAP2, ARFGEF1, ARHGAP17, ARHGAP22, ARHGAP30, ARHGAP4, ARHGAP9, ARHGEF1, ARID1B, ARMC10, ARRB2, ARRDC1, ARVCF, ASAH1, ASB9, ASCC2, ASCC3, ASH2L, ASL, ASNS, ATAD2, ATAT1, ATG7, ATG9A, ATM, ATOX1, ATP11C, ATP1B3, ATP2B4, ATP5F1A, ATP5MG, ATP6AP2, ATP6V0D1, ATP6V1B2, ATP6V1C1, ATP7B, ATP8A1, ATPAF1, ATRX, ATXN10, ATXN2, ATXN2L, ATXN3, AUP1, AVL9, BAG6, BAIAP2, BARD1, BAX, BAZ2A, BAZ2B, BCAP29, BCAS3, BIN1, BIN2, BIRC6, BLM, BLVRB, BRCA1, BRD2, BRD8, BROX, BTBD10, BTF3L4, C2CD5, C5orf22, C8orf33, CA1, CA13, CAD, CALM1, CAMKK2, CANT1, CANX, CAPN15, CAPN7, CARD8, CARMIL1, CARS2, CASP10, CASP4, CASP9, CBFA2T3, CBLL1, CCDC134, CCDC186, CCDC25, CCDC6, CCDC88A, CCDC91, CCNC, CCS, CCT5, CCT6A, CCT7, CD302, CD33, CD36, CD46, CD47, CD53, CDAN1, CDC16, CDC23, CDC27, CDC42BPA, CDC45, CDC50A, CDK11A, CEBPZOS, CEMIP2, CENPS, CENPT, CEP44, CFAP410, CGAS, CHAF1B, CHD1L, CHD4, CHD9, CHEK1, CHEK2, CHFR, CHORDC1, CHTF18, CIAO3, CIB1, CIC, CIP2A, CIRBP, CISD2, CIT, CKAP5, CLASP1, CLCC1, CLCN6, CLK1, CLPB, CLPTM1L, CLPX, CLYBL, CMTR1, CNBP, CNDP2, CNOT1, CNOT7, CNOT8, CNOT9, COA1, COASY, COG4, COL23A1, COMMD3, COPA, COPB2, COQ8A, COQ8B, CORO1A, CORO1C, CORO7, COX16, COX7A2, CPNE1, CPSF7, CPVL, CRACR2A, CREB1, CROCC, CRYZL1, CS, CTBP2, CTDSPL2, CTH, CTNND1, CTPS1, CTR9, CTSB, CTU2, CUL1, CUL4A, CUL9, CUX1, CWC25, CWF19L1, CYFIP2, CYLD, DAGLB, DAP3, DARS2, DAZAP1, DBI, DBNL, DCAF11, DCAF8, DCTD, DCUN1D1, DCUN1D5, DDHD2, DDX11, DDX21, DDX39B, DDX3X, DDX41, DDX43, DDX46, DDX5, DDX50, DDX51, DDX55, DDX6, DEF6, DEK, DERL1, DGLUCY, DHFR, DHODH, DHRS1, DHRS11, DHRS7, DHX15, DHX29, DHX30, DHX33, DHX36, DHX38, DHX57, DICER1, DIMT1, DIP2B, DIS3, DIS3L2, DLK1, DMAC2, DMXL1, DNAAF5, DNAJB6, DNAJC10, DNAJC13, DNAJC17, DNAJC3, DNM1L, DNMT1, DNMT3B, DOCK11, DOCK2, DOCK7, DOCK8, DOK1, DOP1B, DPF2, DPH2, DPM1, DPP7, DPY19L1, DRAP1, DRG2, DST, DTYMK, DUSP12, DYNC1H1, DYNC1I2, DYRK1A, EARS2, ECHDC1, ECI2, ECPAS, ECSIT, EDC3, EED, EEF2K, EGLN1, EIF2AK2, EIF2AK4, EIF2B4, EIF2B5, EIF2D, EIF4A2, ELAC2, ELMO2, ELP2, ELP3, EMC2, EME1, EMG1, EML3, ENO1, ERAL1, ERC1, ERCC2, ERCC6, ERLIN2, ESD, EXOC2, EXOC3, EXOSC10, EYA3, EZH2, F5, FAH, FAHD2A, FAM114A2, FAM120C, FAM76B, FAM91A1, FANCD2, FANCI, FANCL, FASTKD1, FASTKD3, FBRSL1, FBXO22, FBXO38, FBXO4, FBXO42, FBXW11, FCGRT, FCHO1, FDPS, FHOD1, FIP1L1, FIRRM, FKBP15, FKBP7, FLNB, FLOT1, FLOT2, FLVCR1, FMNL1, FOXRED1, FPGS, FRRS1, FRYL, FUBP1, FUBP3, FUT8, G3BP2, GALK2, GALNT7, GAPVD1, GART, GATA1, GCAT, GCLC, GHDC, GINS3, GLMN, GLS, GLT8D1, GLUL, GLYR1, GMPR2, GNAS, GNL3, GNPDA1, GOLGA3, GOLGA4, GON4L, GOPC, GOSR1, GPATCH4, GPCPD1, GPHN, GPHRA, GPI, GPKOW, GRB10, GRIPAP1, GRK6, GRSF1, GSS, GSTCD, GTF2H1, GTF2I, GTF3C3, GTPBP8, GUK1, HARS2, HAT1, HAUS4, HAUS5, HBS1L, HCK, HCLS1, HDAC2, HDAC6, HDAC7, HDDC2, HEATR1, HELLS, HELZ, HEPH, HERC1, HERC2, HERC4, HEXA, HIP1R, HLCS, HLTF, HMBOX1, HMBS, HMMR, HNRNPA2B1, HNRNPC, HNRNPM, HNRNPR, HPGD, HSD17B4, HSDL2, HSPA14, HSPG2, HUWE1, IDH2, IDH3B, IFRD2, IFT27, IGF2BP2, IGF2BP3, IGF2R, IGHMBP2, IKZF1, ILK, ILKAP, IMPDH1, INF2, INPPL1, INTS11, INTS13, INTS14, INTS3, INTS4, INTS6, INTS7, INTS9, IPO13, IPO4, IPO9, IQCB1, IRAK4, IREB2, IRF3, ITFG2, ITGA2B, ITGA4, ITGB2, ITGB7, ITPR2, ITSN2, IVD, IWS1, KANSL3, KATNA1, KDM1A, KDM8, KIAA0319L, KIAA1191, KIF14, KIF16B, KIF1B, KIF23, KIF2A, KIF2C, KIN, KNOP1, KNTC1, KPNA1, KRIT1, KYAT3, L3HYPDH, L3MBTL2, LAIR1, LAMTOR2, LAPTM5, LARP4, LARP4B, LARP7, LAS1L, LBR, LDLRAP1, LENG8, LIAS, LIG1, LIG3, LIPT1, LMBR1, LMNA, LNPEP, LPCAT3, LPXN, LRBA, LRCH3, LRPPRC, LRR1, LRRC40, LRSAM1, LSS, LTN1, LUZP1, LXN, LY75, LYAR, LYN, MACF1, MAD2L1, MADD, MAGED2, MANBA, MAPK14, MAPK8, MAU2, MCCC2, MCM3AP, MCU, MDN1, MDP1, ME2, MECP2, MED13L, MEF2D, MFF, MGAT1, MICAL1, MICAL3, MIER1, MIF4GD, MINPP1, MIPEP, MKNK1, MLEC, MLH1, MMAB, MMS19, MOB1B, MOGS, MOSPD2, MPIG6B, MPRIP, MRE11, MRPL16, MRPL2, MRPL22, MRPS15, MRRF, MSH6, MSN, MSTO1, MTERF4, MTG1, MTHFD1, MTHFR, MTHFSD, MTM1, MTMR12, MTMR14, MTMR3, MTMR6, MTO1, MTOR, MTR, MTRR, MTX2, MUTYH, MYCBP2, MYEF2, MYL4, MYL6, MYLK, MYO19, MYO1G, MYSM1, N4BP1, NAA25, NADK, NADSYN1, NAE1, NAGK, NAPA, NBAS, NBEAL2, NBN, NCAPD3, NCAPG, NCAPH, NCBP1, NCOR1, NDC1, NDUFA3, NDUFA8, NDUFAF7, NDUFB2, NECAP2, NEK7, NELFCD, NEMF, NEO1, NFKBIE, NFRKB, NGLY1, NISCH, NIT2, NKTR, NMD3, NMRAL1, NOC3L, NOL9, NOM1, NOSIP, NPLOC4, NPRL2, NPRL3, NPTN, NQO2, NRF1, NRP1, NSMAF, NSUN2, NSUN4, NT5C3A, NT5DC2, NT5DC3, NTMT1, NTRK1, NUDT4, NUMA1, NUP133, NUP160, NUP188, NUP205, NUP35, NUP43, NUP54, NUP62, NUP85, NUP88, NUP93, NUP98, NUSAP1, NVL, OARD1, OBSL1, OCIAD1, OCRL, OGA, OGT, OLA1, ORC2, ORC3, ORC4, ORC5, OS9, OSBPL1A, OSBPL3, OSBPL6, OSBPL8, OSBPL9, OTUD6B, OTULIN, P4HB, PAAF1, PACSIN3, PAFAH1B1, PANK2, PAPOLA, PAPOLG, PARG, PARN, PARVB, PARVG, PATL1, PAXX, PBRM1, PC, PCGF5, PCK2, PCM1, PCMT1, PCNT, PCYT2, PDCD2, PDCD4, PDCD6IP, PDE5A, PDHA1, PDIA3, PDLIM7, PDS5A, PDXDC1, PECAM1, PEX16, PEX19, PEX6, PFDN5, PFKFB2, PFKM, PGM2, PGM3, PHC3, PHF14, PHF20, PHF20L1, PHF6, PHF8, PHGDH, PHIP, PHKA2, PHKB, PI4KA, PIBF1, PIEZO1, PIGG, PIGO, PIGS, PIGT, PIGU, PIH1D1, PIK3AP1, PIK3R6, PIKFYVE, PIP5K1A, PITHD1, PITPNB, PITRM1, PKM, PLCB2, PLCG2, PLEC, PLK1, PLOD1, PLXND1, PMM2, PMS1, PNISR, PNKD, PNPO, POFUT2, POGZ, POLA1, POLDIP3, POLG, POLR3A, POLR3F, POU2F1, PPCDC, PPFIBP1, PPHLN1, PPIA, PPID, PPIG, PPIL3, PPP1R12A, PPP2R1B, PPP2R5C, PPP4R3B, PPP6C, PPP6R2, PPP6R3, PPT1, PPWD1, PQBP1, PRAME, PRC1, PRDX1, PREPL, PREX1, PRKAG1, PRKAR1A, PRKAR2A, PRKCB, PRKDC, PRMT1, PRMT3, PRMT7, PRPF3, PRPF39, PRRC2B, PRRC2C, PRSS21, PRUNE1, PSMC5, PSMD5, PSMD6, PSME3, PSME4, PSMF1, PSPH, PSTPIP2, PTBP1, PTBP2, PTDSS1, PTGS1, PTK2, PTPN1, PTPN11, PTPN6, PTPRA, PTPRC, PUF60, PUM1, PUM2, PUS10, PUS7L, PWP1, PYCR1, PYCR2, PYROXD2, QKI, QTRT1, R3HDM1, RAB37, RAB3GAP2, RAB4A, RAB9A, RABEPK, RABGAP1, RABGAP1L, RABGGTB, RAD51C, RALGAPB, RANBP2, RANBP9, RAP1A, RAPGEF2, RASAL3, RASGRP4, RASSF5, RBBP5, RBBP6, RBBP9, RBM26, RBM39, RBM42, RBM5, RBM6, RBM8A, RBMS1, RCC1L, RCCD1, RECQL4, RECQL5, REEP4, RENBP, REPS1, RER1, REXO2, RFT1, RHOH, RHOT2, RICTOR, RIF1, RINL, RIOX2, RIPK1, RMDN1, RNF123, RNF213, RNF214, RNH1, RNMT, RNPEP, ROCK2, RPA2, RPAP1, RPL10, RPL13A, RPL23, RPL27, RPL7L1, RPRD1A, RPS6KA3, RPS6KB2, RRP12, RRP1B, RRP8, RRP9, RTN2, RUNX1, RWDD4, SAMSN1, SAP30BP, SCAF4, SCAMP3, SCARB1, SCD, SCLY, SCP2, SDAD1, SDCCAG8, SDSL, SEC16A, SEC23B, SEC24B, SEC31A, SELENBP1, SELENOO, SERPINI1, SETMAR, SF1, SFT2D2, SH3BP2, SH3GLB1, SHKBP1, SHMT1, SIK3, SKP2, SLC12A2, SLC12A6, SLC1A4, SLC20A2, SLC25A13, SLC25A17, SLC25A3, SLC25A40, SLC30A5, SLC35B1, SLC35F2, SLC38A5, SLC43A3, SLC7A1, SLMAP, SMARCB1, SMC2, SMC4, SMCHD1, SMG1, SMG6, SNAP23, SNF8, SOD2, SON, SOS1, SP100, SPAG5, SPART, SPATS2, SPC24, SPCS1, SPEN, SPG11, SPNS1, SPTLC2, SRBD1, SRP19, SRP68, SRP72, SRP9, SRPK1, SRPRA, SRRM1, SRSF10, SRSF4, SSR4, STAG2, STAMBP, STAT1, STAT2, STAT5A, STAT5B, STAT6, STAU1, STK26, STK38, STRAP, STRN, STX17, STXBP2, STXBP3, STXBP5, SUB1, SUCLA2, SUGP2, SUGT1, SUMF2, SYK, SYNJ2, SYTL1, SZRD1, TAF15, TAF2, TANC1, TANGO6, TAOK3, TARS2, TATDN3, TBC1D10B, TBC1D13, TBC1D17, TBC1D23, TBCD, TBCE, TBL3, TCF3, TCP1, TDG, TDP1, TENT4B, TERF2, TES, TESC, TFCP2, TFG, TFPI, TFR2, THEM4, THOC1, THOC2, THRAP3, THUMPD3, THYN1, TIAL1, TIE1, TIMM50, TIMMDC1, TKT, TM9SF2, TMBIM1, TMBIM6, TMC6, TMC8, TMEM164, TMEM214, TMEM230, TMPO, TMX2, TMX3, TNIK, TNPO1, TOM1L1, TOMM20, TOMM34, TONSL, TOP2A, TOP2B, TOPBP1, TPM3, TRAPPC1, TRAPPC11, TRAPPC3, TRAPPC4, TRAPPC8, TRIM27, TRIM5, TRIM65, TRIQK, TRIT1, TRMT2A, TRUB1, TSEN15, TSFM, TSLIG1, TSN, TSR1, TSR3, TTC13, TTC19, TTC3, TUBGCP4, TUT4, TXNL1, U2SURP, UACA, UBA2, UBA5, UBA6, UBA7, UBAP1, UBAP2L, UBE2C, UBE2E3, UBE3B, UBE4A, UBE4B, UBR2, UBR5, UBR7, UBTF, UCHL3, UFC1, UFM1, UMPS, UNC13D, UNC45A, UQCC1, UROD, USP10, USP15, USP19, USP24, USP25, USP32, USP34, USP39, USP4, USP48, USP7, USP8, USP9X, UTP25, UTP6, UTRN, VARS2, VASP, VDAC2, VPS11, VPS13C, VPS26C, VPS35L, VPS41, VPS53, VRK2, VRK3, VWA5A, VWA8, WASHC2A, WASHC4, WASHC5, WDFY2, WDFY4, WDHD1, WDR11, WDR12, WDR41, WDR48, WDR55, WDR6, WDR70, WDR74, WDR77, WDR91, WNK1, WRAP73, WRN, WRNIP1, WWC2, XPC, XPNPEP1, XPO1, XPO5, XPO6, XRCC3, YEATS4, YIPF4, YIPF6, YPEL5, YTHDC2, YTHDF2, YWHAB, ZC3H11A, ZC3H7A, ZCCHC17, ZCCHC8, ZFC3H1, ZFYVE16, ZFYVE26, ZFYVE27, ZMYM1, ZMYM2, ZMYM3, ZMYM4, ZMYND8, ZNF274, ZNF280C, ZNF30, ZNF451, ZNF512, ZNF638, ZRANB2, ZWILCH
Column: 13578_2025_1380_MOESM10_ESM.xlsx-AS_DEP-geneSymbol

Paper: PMC11995665
